Paper: PMC8107678
Gene lists read by software from the paper's tables and supplementary files (Rummagene). Names were converted to human gene symbols, whatever the organism studied; row order is not kept.

Column: fimmu-12-672346.nxml--Gene
Caption: SNPs of TLRs are involved in various autoimmune diseases ( **Table 1**)  Association between TLRs SNPs and autoimmune diseasesTLR1TLR2TLR3TLR5TLR7TLR4TSHRTLR9TLR8TRAF5SOCS
Genes (11): TLR2, TLR4, TLR9, TLR8, TLR1, TSHR, TLR5, TRAF5, TLR7, CISH, TLR3
